Paper: PMC4269872
Gene lists read by software from the paper's tables and supplementary files (Rummagene). Names were converted to human gene symbols, whatever the organism studied; row order is not kept.

Column: 12977_2014_118_MOESM1_ESM.xlsx-Sheet1-Gene_ID
Genes (63): AAK1 AGAP2 AGFG2 AP1M1 AP1S2 AP1S3 AP2M1 AP2S1 ARF1 ARF6 ARHGAP24 ARL4C ARL5A ARL5B ASMTL ATP6AP1 ATP6V1B1 BECN1 CHMP7 CLINT1 CLN3 CLTB DAB2 DNM1 DNM2 DNM3 ENTR1 EPS15 GAS2L1 GGA1 GGA2 GGA3 GOLGA2 GOLGA4 HIP1 HSP90B1 IDH3G ITSN1 MALL NME6 PCLO PPM1E RAB11B RAB30 RAB40A RAB4A RAB5A RABEP1 RASSF9 RILP SCYL2 SH2B2 SH3BP4 SH3KBP1 SNX22 SNX29 SNX31 SNX6 SNX9 STX6 STXBP4 VPS4A ZFYVE9

Column: 12977_2014_118_MOESM2_ESM.xlsx-Sheet1-Gene_symbol
Genes (17): ARHGAP24 ATP6AP1 BECN1 DNM3 ENTR1 EPS15 GGA3 HSP90B1 IDH3G ITSN1 NME6 PCLO RABEP1 SNX22 SNX29 SNX9 STXBP4
